Gene lists read by software from the paper's tables and supplementary files (Rummagene). Names were converted to human gene symbols, whatever the organism studied; row order is not kept.

Genes (1985): PCDHAC2, CCNL1, FAM47E, SH3BP5, ZNF423, TANC2, SLC15A3, DNAJA1, TTC13, MOK, USP15, COLGALT2, TLL2, PABIR3, MICAL2, SLC35F5, MSL1, ODC1, SMOC1, DNAH6, ZBTB41, PTPN4, AADAT, CCDC181, ABCA1, LRP2, YAF2, NR2F2, SWAP70, SERINC1, HDAC9, PHF21A, MYO3B, AP3M1, CAV2, ANXA5, NCAM1, FCSK, FILIP1L, IDS, ZNF837, GLUD2, CENPF, DENND5A, SMAD3, EGR1, ZNF596, PAFAH1B1, C6orf163, CA14, CYP26A1, CAV1, PDIK1L, MAN1A2, CDKN2B, PERP, FBN2, LGALSL, PHF2, LRRN3, AXL, CCDC57, GINS2, APOLD1, METAP1D, FAM204A, GOLGA8B, CEMIP2, LIF, MAP3K2, NMT2, EFNB1, MAPK15, ANTXR2, MOB3A, RSPH3, RGS20, MTSS1, RCBTB2, TXNRD2, BRICD5, RAI1, THSD7A, ZNF547, ITGA8, RASSF1, GREB1L, SSBP2, PARP9, CNN3, STARD9, ZNF892, CD99L2, SHISAL1, NID2, UBE2J1, ALG9, ARRDC3, PRDM4, RNFT1, DNAJB9, KLHL5, MTCL1, PIM1, KIAA1217, ST8SIA2, ITPKB, ZBTB24, DUSP14, PCBP4, AXIN2, NBPF8, PI15, NWD2, MOCS2, FST, DYNC2H1, SPSB4, OLFM3, ZNF180, TNFRSF10D, DNAJC27, LIN54, KBTBD6, RABGGTB, BTAF1, SULF2, EVL, KAT6A, NBPF1, FILIP1, HOXA1, ESD, EPM2AIP1, GPR153, CDH11, GRK5, ANO3, MUC19, IFT57, FAM167A, CCDC102B, PLCE1, PALS1, TENT5A, FBXO30, TSLIG2, SLC2A3, ZSCAN20, SVIL, RC3H1, VASN, HACD2, LIN7A, IQCK, PCGF5, SLC12A2, KLHL11, TNFSF15, GREB1, ADAMTS9, FER, TSPAN18, HSPH1, SLFN12, ALPK2, CCN3, LHFPL6, CALHM5, ANXA2, FMN1, CEP164, CARD8, RHOU, NRP2, ZFX, TAS2R20, LNPEP, SPICE1, TUT4, FAM161A, TMEM68, AHNAK2, TMEM179, VGLL3, SLC7A11, PHACTR2, CALD1, PTPRM, SESN3, SRF, SYNE2, TGFBR3, TBC1D19, MTM1, PREX1, LDAH, TARBP1, CDH10, NNAT, CUZD1, DCTN3, SKIDA1, PHLDA3, NAALAD2, EFHC1, MCF2L2, PNMA2, YOD1, AMOTL1, CLGN, USP51, CFAP92, NTN1, PEAK1, AMPH, PROX1, FGFBP3, HHIP, ANKRD65, FAM171A2, ZNF441, CEP162, TOGARAM1, CFTR, PAPLN, IFFO2, PIBF1, RPS6KA5, ABRAXAS1, DMD, CIMAP3, TMEM132C, IFT38, SALL1, SPTLC3, VPS41, STOML3, FPGT, CFL2, MCC, C1orf198, APLNR, TMEM209, ARHGEF17, SLC16A14, CSNK1G1, IP6K3, ALG10B, COL17A1, TUBB6, TECPR1, RNF6, STS, SLC5A3, IKZF2, SASH1, C1orf21, LANCL1, PPP1R3E, INA, ZNF790, MCTP1, ADGRA3, SEMA5A, FRMD4B, PTCH1, SMC5, DIAPH3, GALNT5, TCF4, CACNG4, PDP1, PM20D2, FIGNL1, ABITRAM, TADA2A, CLEC3A, B2M, HUS1, DES, NUAK2, EPDR1, DLG1, TIGD2, POLK, TSPAN3, SLF2, AHNAK, RILPL1, SETD7, ARL6IP1, RO60, RHOB, TRMT9B, CACNB3, GAD1, SRSF12, SACS, TLR4, SMAD5, BLTP1, FIGN, CDC42EP1, PHPT1, WNT4, AHDC1, COL8A1, UBXN11, SLC35F6, CDH5, DCLK2, GEN1, CPEB2, PIDD1, LGI1, BTBD9, CDH12, BMERB1, ZNF566, AKAP9, CRABP2, ACTA1, LOC122539214, NKD1, KLF9, INPPL1, ZNF260, GRHL3, GTF2H3, RASA1, CNTNAP1, ZNF440, MYBL1, FBXO3, TRIM13, SPAG9, KIF18A, ANGPTL3, CEP128, BMP5, ZNF844, NACC2, SCN4B, SOX21, NCKAP5, BEND6, CEP120, TAGLN, ZNF410, CSMD3, TRPC1, FAM20B, DNAJC6, PLK3, DNAI4, C11orf96, TEK, SDK2, PPM1L, CSF1, KLHL8, APBA1, CHD9NB, LSAMP, PLAGL1, SKIC3, EPC2, ROCK2, AP3M2, CMTM3, MYL9, ODAD2, AFAP1L2, CAB39L, HS3ST3A1, FRY, ZNF516, DEPP1, GNB3, ARSI, ZNF658, SMC3, ST6GALNAC5, PEA15, NUCB2, TIA1, HS6ST2, EYA4, S1PR3, ZNF33B, NT5E, CHMP3, WARS2, GPR161, NNT, FBXL2, HCFC2, DCLRE1C, FOXO3B, SLC43A2, TNFRSF1B, CLU, GNAI1, ZNF710, SANBR, CASP7, PRR5L, KLF5, TRAM2, TNFAIP2, ZNF432, ZNF625, NTRK3, ZNF584, GAS6, CAMSAP2, MTX3, LEPR, DEK, RAB9B, SYNM, PAQR6, ZNF442, PCDH18, NOL8, BTG2, TCTN2, SMAP2, EDA2R, JAK2, KIF20A, RNF141, DAB2, EPHB3, ZC3H8, PCSK1, ENC1, ABCB10, RNF180, FKBP9, NAV3, TXNIP, SMOX, MDGA1, RNF152, ITM2B, ANKRD36B, ZNF91, LANCL2, ALCAM, CLN5, LMNA, SNX29, COL4A6, HHIPL1, ZBTB33, EGR2, LRRC55, ACADM, CTSB, RASL12, KLHL22, CPQ, ASB2, INTS7, PLXNA3, VWF, ZHX3, SMO, GPR162, VPS4B, ZNF70, NAA40, CHD1, SLC6A9, DNAJC21, CRYZL1, CAST, HS3ST4, SERTAD2, LGALS3BP, SCARB2, GLRX2, ST6GALNAC3, FOXI3, SLC44A5, SCUBE2, ATP6V1D, PTGR3, TTC14, TCF7, SOX9, EFCC1, ITGA5, SIRPA, NUP58, LGR4, F2RL1, PRKAA2, BRMS1L, GAB2, NSD2, CKAP4, JOSD2, RAB11FIP2, PCOLCE2, ZNF197, USP30, GRB14, TMEM47, RNF19B, CCP110, TGFB2, SOWAHB, ZBTB8A, SPEF2, PLXNA2, HSDL2, ZNF823, CORO2B, TBC1D9, CUEDC1, PPP1R3B, MBNL3, SCHIP1, TRAF3, PTPN21, MEIS2, ACADVL, ZBTB21, ZNF519, NME5, SGCB, SNX18, REV3L, ZNF25, FOXL1, SMC4, GNPDA2, USP54, ZNF112, CEP97, UHRF1, ZDBF2, OSCP1, ZBTB10, PAX3, LOXL2, TPBG, TUFT1, DCLRE1B, APPBP2, PHF20L1, RCAN1, EPB41L5, FAM222A, NOTCH2, ASPH, RGMB, INPP5D, CPED1, CYP27A1, PALLD, SHPRH, CLSTN2, TMEM169, CAPN7, SMIM3, SP140L, LRP12, GBX2, WDR19, SH3BP4, GXYLT1, KNTC1, IL32, XKR5, MEAF6, ZNF367, ZYG11B, C6orf89, DPYSL5, JAG1, CNEP1R1, KCTD15, USPL1, FBXO10, ZIC2, NOVA1, ZNF76, GARIN1B, CHST11, CAMK2N1, GPR137C, COL1A1, LIX1, STAC, GPATCH11, SEMA6D, GNG2, TNFRSF10C, B3GAT3, CDC42EP4, CMTR2, TAFA2, BMP7, CA2, LCORL, SPHK1, ZNF33A, ANXA4, PKIG, CEP57L1, CEP78, WDR76, WASF3, ANKMY1, EFS, ZBTB20, CEP135, CDK20, IQCE, SPARC, CEP290, YIPF5, TP53INP1, CNTNAP3B, WNT2B, EYA2, ZNF521, WSCD2, CAPN13, HAUS2, FAM76B, ANKRD6, ARHGAP11A, VEZF1, DERA, DCAKD, PPM1D, DGKH, TMEM237, KRIT1, MAP3K14, CITED2, MAPDA, ZNF253, IRX3, CNKSR3, SEPTIN11, MSRB3, AAK1, CDH23, LIX1L, SPAG1, NEK10, NBPF20, LRRC17, NXPH2, LRRC4B, ACVR1B, LRRIQ1, CLPB, LAMB1, GABRB2, MYOF, CEP295, COMMD8, HHAT, ADGRL2, SRGAP3, IDH2, CEP152, TWIST1, ARHGAP5, POU3F2, TCAIM, IFI6, ACOX2, ZBTB1, ANGPTL4, GADD45A, PIPOX, DGKI, CKAP2L, TAF1A, APCDD1, UBE2D4, MICALL2, CCNE2, SDSL, CDC5L, FAS, PDYN, CEP55, RASL10B, ZC3H12B, DOCK7, CTSO, PGBD2, ZNF780A, ATRN, TFAP2C, PCM1, ZEB1, WIF1, RAB22A, STK3, BCL7A, ERAP1, FAXC, HSF2, METRN, UBXN2B, NCOA2, SLC10A7, SEL1L, EEF1AKMT1, INVS, SOCS4, FZD10, IQCH, LHX5, SULT1C2, SP6, DYNLL2, MMP19, ZNF436, EPHA4, NBPF9, COL18A1, RABL2A, NR1D2, LAMTOR3, C5, MTBP, MAP6, CDKN1C, HES2, TXNDC16, VPS50, ADGRL4, ZNF445, RBKS, CLSPN, DHFR2, IRF2BP2, CPS1, GALNT17, DCBLD2, TSTD2, TP53BP1, SHANK3, FCHSD2, MMS22L, GLIPR1L1, EMP1, CGGBP1, FHOD3, PBLD, COL5A1, RNF144A, ULK2, BMP2, ASS1, GABPB2, SMPD1, SREK1, FDXR, CLBA1, CDH6, PRDM1, TRIM2, NHLRC3, EDN1, ZFHX4, LOC102724428, PCDHGB6, BMP1, UFM1, PCED1A, FSD1L, APBB1, ADAM12, CASZ1, RUFY2, MYL4, CYP26C1, PFN2, PDLIM5, TCHP, CDKN1A, ARSB, BIVM, PTX3, MAP1B, FAM114A2, EMILIN2, ACP4, DMXL2, ARHGEF4, FYN, ITGB8, TSNAX, ZCCHC24, LRRC57, PSMD9, SLC34A2, ROR2, GBE1, FAM43A, GTF2IRD2B, TRIM44, TMTC1, HERPUD2, EGFLAM, NCOA3, ZFHX3, NHSL2, ATP2B4, PKN2, DTNA, SLC2A12, ZNF337, BACH2, ZNF611, SAMD4A, SMCHD1, RAP2B, ACTA2, FUT8, ARSG, MAGI3, TSC22D1, AP4B1, PLAG1, FJX1, SUV39H2, TMPRSS11E, OPTN, PDE8B, DNAH5, ZNF287, C3orf62, CNTN2, CCDC22, RUNX2, VWCE, ZNF665, C21orf91, TMEM131, RAB11FIP3, HOXA2, SLC35D1, SRC, PHF6, PCDH11X, AK3, KBTBD8, SLC1A4, NSUN3, C9orf40, SEMA3C, C3orf70, SLC25A20, THBS3, ATXN1, FAT1, CNTNAP2, ODF2L, CNKSR2, MIER3, ACTG2, GABBR1, FOXB1, PRSS23, CENPV, CCDC50, PRKAB1, IER5, MPHOSPH9, ZNF343, TIPARP, VGLL4, MXD1, PYGO1, DUSP10, ATP1A2, RCN1, EPS8, ANKRD18B, SYTL5, DTX4, AGPAT3, IFT80, TSPAN11, BST1, EFCAB7, SERAC1, KIFAP3, ZFP1, LIN52, PCDHGC4, DDIAS, SLIT1, PANK3, NECAB2, DOCK11, MTUS2, HFM1, DBX1, PCDH8, TRAPPC2, ELMOD2, MCF2L, CRABP1, COL11A1, TLE4, CORO1C, SOX5, VIM, CAMK2D, CUL5, TBX15, DCLRE1A, RBL1, IBA57, BRIP1, SHB, PTPN1, FRZB, SVEP1, BORA, IMPA1, ME3, TMEM200C, FZD1, TRMO, IKBIP, ANGPTL2, ZNF783, KRABD4, EDEM3, FBXL13, CRB2, FNIP1, SOX1, CYP27C1, ZNF704, LYST, STRA6, PSTK, MSI1, NECTIN3, ZFPM2, SUSD5, AMOTL2, EFNB2, SMG9, GALNT11, NAB2, LINS1, NHS, CDKN2AIP, CLK1, TPM4, ZNF148, SENP6, OPRK1, ZFYVE16, GRIA1, ETFRF1, ANKRD26, NGFR, CD47, MYBPC1, LEPROT, RB1, NTRK2, ULBP1, SIX5, CLEC10A, RTL5, NAV1, TAF9B, ANKRD36C, CSF2RA, POLD3, RC3H2, KAT2B, MAPK4, RTKN2, FOSL2, SYT11, PTN, PEG10, CCDC15, BBX, ERV3-1, E2F7, CDH2, NRIP1, FZD8, LRRC4, FBRS, TMEM123, CRY2, FLRT3, CEP43, CXCL14, HOXB1, ERCC6L2, PTCHD4, SAT1, CCDC82, ZNF527, NRXN3, ARMCX3, SFMBT2, F13A1, SMAGP, VPS13C, ZKSCAN1, LEF1, PSD3, GAS1, MALT1, SNRK, ZNF433, ZBED8L, SETBP1, BAHCC1, GDF15, CACHD1, ARFRP1, UBE2Q2, CBX8, CDH8, BACH1, SOCS6, COL4A1, SLC39A6, ALDH5A1, ODR4, SLFN11, PNCK, CREB1, CSRP1, EEA1, C6orf141, HTRA3, DYNC2LI1, SERF1B, PRKACB, GULP1, SOCS5, TRIM22, TMEM38B, NHLRC2, RNF170, ATF2, RGMA, ARPIN, PKDCC, MLLT6, XKR4, PCTP, BMP2K, SHC3, IFI35, RHOBTB3, SYT9, HRK, TRIO, PLCB1, DICER1, CTNNA3, ZNF737, FKTN, PTPN13, COL4A2, TNFAIP3, GPAT3, ELMOD1, ZSWIM6, ANKRD1, FBXL14, KLHL4, PPP1R18, CACNA1E, CDH13, PTK7, PROC, VSTM4, PACRGL, PRRT2, SPATA33, BAG2, GYPC, VCAM1, ZNF382, SOX6, DPYSL4, TBCK, SGCE, NCOA6, KLF3, FZD3, SP5, CEPT1, RPGRIP1L, CDKN1B, TNFRSF10B, OLFML2A, UNC45B, EXOG, SEC22A, CELF2, IFIT5, NDE1, INPP1, DPY19L2, RPS27L, ZNF407, SMARCD3, ZNF430, ZNF503, ABCD3, UBXN8, TYMS, DLC1, LRRTM3, DSP, SLIT2, CEP112, ZSCAN23, HSPA4L, KIF14, P4HTM, SFRP4, BCL2L11, ATOH8, ZNF189, FRMD6, COTL1, DDX60, TCF25, CXCR4, LONRF2, PCDHGC3, RTL10, CDH24, RIN2, NTNG2, CROT, MACROD2, KLF10, LAMP5, SERPINA10, AP1M1, PXDC1, EPHA7, FGFR1, SPON1, RHOBTB1, SIL1, PLEKHG1, CXXC4, DYRK2, THAP9, OTUD3, CPXM1, ELK4, CALB2, SMARCE1, TOB1, RPS6KA3, MIGA1, LPP, NFIB, IFT172, PDE10A, CDH7, ZFP57, IGFBP5, NSMAF, CFAP91, KRT17, CIBAR1, DACH1, LOXL4, DLK1, ZNF347, MAP7D2, TTC12, MYH11, PARP10, IFI16, GGPS1, TMEM168, SIDT2, FERRY3, PWWP3B, FLRT2, IRX1, PPP4R4, NRCAM, USP47, PLAUR, CD44, ACADSB, ZNF718, XRCC2, FSTL1, SCML1, ARNT2, SESN1, HPS1, OLIG3, FAM174B, TGFBR1, FRMD3, PRRX1, EXOC6, PAG1, BCAT1, PCNX4, SEMA7A, CPE, LCOR, SULT1C4, ZNF664, PCLAF, PPP2R3A, CNN1, MAPKBP1, FBN1, NRG1, MVB12B, MED13L, RBM18, BNIPL, PIK3R3, GLIPR1, MAMDC4, AIF1L, ANLN, FAM114A1, TIMP3, TASOR, PHOX2A, F8, CENPE, H1-6, MATCAP2, COL7A1, LTB, DOCK3, KCTD21, MCAM, QKI, TBL1X, KLF11, CNTRL, TMTC2, IFT74, LCA5, AMOT, WNT10B, NPAT, ZNF583, DOCK8, NRP1, HES1, CPLANE1, NAALADL2, CCDC148, SFN, PAPPA, TPM2, CAPN2, NUMA1, TMEM67, ZFP90, HDAC6, CFAP58, ASCC3, MDK, TOM1L2, ABHD11, TFPI, ALPL, ZNF654, SCAF11, USP3, CHD9, IRX5, WNT5A, GNB4, RNF217, PMP22, CENPC, AK9, EFNA5, CCDC85C, ID2, ZNF487, ZBTB38, NADK2, KCTD6, MACROH2A2, CCDC30, ATG4A, GOLGA8A, CFAP44, NPHP1, PHC2, CADM1, RARB, RBM24, B3GNT2, DKK1, KBTBD11, SMYD2, BRCC3, KLHL28, ABCA13, MAP7D1, TIGAR, TRIM8, DGCR8, PURA, TMEM255A, CNTNAP3, BBC3, OSBPL6, MLLT3, ADAMTS12, SAXO6, CTIF, SUSD6, PLEKHG3, CSAD, LRRC4C, RALGDS, MOB1A, ENPEP, ZNF546, NEK2, ASXL1, CEP19, LDLRAD3, SLC25A16, CKAP2, HNMT, DAZL, GPCPD1, LIMCH1, PNMA8A, FRS2, POGLUT3, DACT3, KPNA1, NHLH2, NEK6, HMGN2, SESTD1, ANXA1, STK33, TIAM2, HTR1A, KATNAL1, PDLIM3, PSTPIP2, ZNF529, NPPB, UEVLD, C5orf24, TNFRSF19, CCNG2, CLIP4, ZNF428, PCSK2, HGSNAT, GNS, PPP1CB, APLN, BAIAP2, FKBP7, CHLSN, DNAH9, SKAP2, TIGD6, DYNLT3, CTTNBP2NL, KIF24, ZNF518B, MEGF9, GLIS3, PYROXD2, SLK, PNPLA8, OAF, NMNAT1, ARL4C, WLS, FZD7, LRRC49, HMGA2, PCDHGB7, DNAJB5, SEZ6, DZIP1, B9D2, FMR1, SC5D, AFF2, FOSL1, DNAH1, ERI2, BTBD3, F2R, NIN, PRKG1, COL13A1, TRIM45, CNTFR, CSTPP1, CDON, COL12A1, GLI3, MTERF2, ERI1, THAP12, RNF19A, NBPF14, VAT1L, PIK3C2B, SYT10, MAP4K4, SNAI2, KIAA1586, NBPF26, SLC38A6, QRICH2, ANXA3, USP1, PLIN2, DENND2A, HUNK, MAP2, KITLG, FKBP5, CCDC160, CEL, CCND1, ZBTB37, DDX60L, GPRASP1, ATP2B1, HPSE2, QTMAN, SOS2, SLC35G1, SLC6A8, FANCB, C18orf54, MAPK10, CNTNAP3C, CIP2A, EZH2, AFF3, HYDIN, IER5L, FREM1, SH3KBP1, ELFN1, JPH2, ARAP2, BMP4, PLAC1, SPA17, ARRDC4, BRCA2, POU5F2, PLCL2, CHIC1, TNS3, ILDR2, NPTX2, XPNPEP1, RRM1, PDGFC, NETO2, BOC, HYCC2, PRKCA, MCM9, CHST10, ADD3, CANT1, ZNF624, CTDSP1, ZNF286A, CASD1, KDM6B, GDPD2, PLAU, EMP3, AGO3, IL12RB2, ZNF888, HINT3, TMEM109, PRICKLE2, SOBP, RSRC1, GDPD5, TLE3, CCBE1, LPAR1, GPR87, TRIM59, BORCS7, PLAT, VGF, SCRN3, TTC3, RBBP8, EML1, C10orf88, ZNF43, LPIN2, TAGLN3, STX12, MED23, CD99, NPHP3, NQO1, IL6ST, TNC, PARP11, SYNDIG1, MAPKAPK2, DRAM2, ADAMTS19, BBS7, GCNT4, SGPP2, TCTN1, ZMYND11, PDE4D, REST, MRGPRF, SEMA5B, COLEC12, PAQR3, LRATD2, UFL1, MFHAS1, SRCIN1, TNFRSF11B, CFAP410, SLC25A46, MYL7, RGS5, TMEM167B, THBS1, SLC1A3, C11orf87, VPS36, STON2, PLK2, KCNJ12, DLEC1, CYP1B1, NBPF15, ZMAT3, ZNF84, ANKRD18A, FBLN7, CBFB, GOLM1, ETV7, SHTN1, CCDC167, USP37, CCDC33, TCAF1, LRP4, RELT, LMLN, NCAPG, SLC41A3, UPP1, ZEB2, IRX2, COQ6, CAVIN1, POLR3GL, DENND2B, MGAT5, POU3F1, EPOP, CCNG1, MEOX1, BMPR1B, KCNK10, STAT5B, TRMT13, PICALM, ZFP30, TMEM88, ZNF37A, ASXL3, LRIG3, EPSTI1, GREM1, RNF43, SLC35F1, HEATR6, CCDC191, RIT1, MBNL2, OBI1, PKNOX2, MAPK1IP1L, LYRM7, TMX4, NANOS1, ZC3H12C, SIPA1L2, TTC28, FNDC5, FZD2, PER2, NECTIN4, HLCS, ZSCAN12, NCAM2, WTIP, C4orf46, SAMD15, CLHC1, C2orf92, TXNRD1, CC2D2A, OAS3, ZNF660, FNTB, ARHGAP24, KIF11, PODXL, PPP1R9B, KLHL42, REEP3, SORCS1, R3HCC1L, SCUBE3, UHRF2, FAT2, FSIP2, ZDHHC21, MPDZ, BLOC1S6, TMEM234, ZNF280C, TWSG1, NTF3, B3GNT5, ARB2A, STX17, NCALD, RGL1, FAM227A, MCM8, ARHGAP21, LIG4, ATAT1, DDHD2, SETX, GLIPR2, SIK2, FLT3, KLHL15, ZNF221, DHX32, SERPINE1, XRN1, SCYL2, SLC66A2, RAB36, SOX11, PDLIM7, ZNF567, SKP2, MAP1LC3C, FIGNL2, PAMR1, KLHDC9, RFX3, PRXL2A, DRAXIN, NRAS, SIX4, ZRANB3, BBS9, JADE3, TMEM181, LGALS1, JUN, ATP8B4, BCLAF1, UNC80, MEX3B, PARVA, ZMIZ1, VPS13B, BROX, ZIC3, CEP68, HMGB2, SLC2A4RG, ZNF491, MAP3K20, PON2, NFKB1, C2orf76, NABP1, PARD3B, IGFBP7, SIX1, RALGPS2, CAP2, EGFR, SERPINA5, HEG1, MTSS2, IRAK1BP1, ZNF451, KIAA0232, UBQLN4, TRAF6, FAM13B, WDR41, FRMD4A, PCDH9, ITPRID2, CFLAR, B4GALNT3, AKAP13, ANGPT2, FBXL3, SGMS2, FAM78A, BIRC2, MYOCD, TRPV3, ZNF100, TENM4, TTLL7, SEMA3E, TIAM1, FGFR3, FOXL2, PTGR1, NEBL, SLC9B2, TP53I3, NSF, FN3KRP, NFKBIZ, CELSR1, PBK, CBX4, SPP1, ACTC1, KCTD1, SLC1A2, CA11, HAPLN1, DUSP4, DDB2, HECTD2, NES, FANK1, EYA1, EPHA2, UBE2R2, NOX4, CENPL, ENOX1, ESCO2, SLC16A9, CMBL, BRCA1, KCNN3, ERMAP, PRMT8, EED, FYTTD1, DENND5B, GPR19, TP53I11, TENM2, KNL1, SERTAD4, ZNF44, SPATA18, THAP5, DISP1, KCNG1, KIDINS220, ZNF655, COL1A2, AJUBA, SFXN2, FAT4, PUS10, ZNF83, ANKRD33B, PRNP, SORBS2, TRPM3, PRTG, GJB2, ENTREP2, MEIS1, UTP23, ADCY6, TEF, SPATA7, ZDHHC17, WIPF1, CCDC102A, TUBB2A, FAM228B, RGPD6, VRK2, NOTCH2NLC, VASH1, RFK, HOOK3, NME6, ITPRIPL2, ZNF268, MYH9, MN1, TNRC18, PTGER4, PHTF1, PRKCE, DPY19L1, LSM11, KCTD12, DACT1, TANC1, ERVK3-1, ZBBX, HP1BP3, CCDC138, BLZF1, KIF15, SYTL1, AKIP1, IFT81, SEMA3B, BCL6, RGS12, TNNC1, LIMS1, MSX2, REL, DNALI1, COL4A5, CRPPA, ATOSB, DNAJB4, POLH, ST3GAL6, ADGRL3, THOC1, FAM53B, BCL2, SEC31B, OVCH2, ORC6, PRTFDC1, WNT8A, RXRG, MAP1A, FLNC, TPR, LNPK, IFT70A, PAM, RDX, RIOK3, DDR1, APBA2, TRIOBP, MDM2, HES4, NEDD4, CREB5, RRAGB, BMI1, UBL3, GLI4, ZNF214, ZNF800, CLIP1, HES3, TRAF5, PBRM1, BTG3, NR2C1, CASP2, FLI1, TMEM132A, WWOX, STOX1, NEDD9, CCDC14, NKAIN4, CHD7, NEXN, RIPOR2, DDR2, ZNF713, BBS12, ALG10, XPA, ZNF682, CLMP, MAF, TUBD1, FNDC3A, DMPK, CLCN2, GCNT1, STAG1, ARL4A, SP3, SNX4, SMPD3, IL1RAPL1, CST3, YES1, HTR1D, AVEN, KLHL13, ENTPD4, DKK2, BCAP29, TPM1, LRRC58, DRAM1, CD82, CDK6, KLF12, ANK2, FAM111B, TBC1D32, BMPER, RFX4, SEPSECS, ZNF862, RBM20, TET2, SOAT1, GPHN, SHOC2, KIAA0513, ZNF730, NIPSNAP3A, ADAM23, SMIM43, MFAP3, INIP, CHRD, DTWD1, EXOC5, SELENOP
Column: Table1.XLSX-S_Table_6_DEG_during_diff-Unnamed_17

Genes (363): STXBP5, ANKS1B, KCNAB1, DNAJC5, P2RX3, KCNH7, RIMBP2, NEXN, PPFIA1, SNAP29, NTNG2, CD36, PRKCZ, ROBO1, AKAP9, P2RX4, TRAK2, AKAP12, DCTN1, SPAST, DLG3, SH3GL3, HSP90AB1, FGF12, APP, CNTN1, ATCAY, SNAP91, DGKI, SLC17A5, SLC5A7, CNTNAP2, VPS16, KIF21B, SOD1, STX2, FEZ2, CYTH2, INPP5F, STMN2, MAPK1, FSCN1, NTNG1, DNM3, NEFH, AP2M1, GABRB2, ATG5, RNF40, TUBB3, CALB2, ATP1A2, LGALS3, GNAQ, ACTR10, DTNBP1, CNTN4, SYNGR1, STX7, SCN3B, CCN3, SH3GL2, SLITRK6, SNAP25, MBP, DOC2A, STX1A, PRSS12, PACSIN2, PLCL1, RIMS1, DLG4, HSP90AA1, CTNNA2, GABRQ, AP3S1, PFN2, NLGN4Y, RTN4, SLC17A6, INSYN2A, GABRB3, RAP1A, PRKAR2B, RIMS4, CRH, DYNC1H1, SLC2A13, LAMC2, SLC9B2, STAU1, MAP3K12, MME, PTEN, VPS35, CORO1A, UNC5C, ABCC9, CNTNAP1, SYT5, RYR2, SMURF1, WDFY3, SHTN1, NEFL, CDK5R1, SEMA3F, GRIA1, SEPTIN6, PCDHB10, ADGRL3, SLC8A1, KCNQ3, HSBP1, SST, SLC7A11, SPA17, IGSF9, YWHAH, DCTN2, DISC1, CD2AP, JUP, HSPA8, KIF5A, NRXN2, SEMA3A, KCNH2, CPLX2, AKAP6, TSPOAP1, APBA1, CADM1, CLTB, RGS7BP, RAB3C, ADORA2B, EFNB3, GSK3B, CNIH2, LYPD1, PAFAH1B1, RAB5A, PLAT, KCND3, ITGA3, UCHL1, ATAT1, FLOT1, CCT3, CCT2, HCRTR2, SYNGR3, LIN7A, SCN7A, MAP2, CAMK2D, ALS2, SCN2A, DST, GPRIN1, C9orf72, ITGA4, SORCS3, GPD1L, MICAL1, HCN2, MAPK8, STX3, L1CAM, ARPC5, GABRE, NPTN, NLGN1, TAOK2, EVX1, UNC13A, PCDHA7, ABITRAM, CNTNAP3, RNF19A, ISL1, PCDH9, PTPRD, TMEM108, EGR2, AGTPBP1, KCNIP2, ANK3, EIF4G2, ITPR1, NCS1, SPTBN1, MPP2, TANC2, KIRREL3, BAIAP3, GLRA2, APBB1, CHRNA7, SCN11A, AKAP5, CTNNA3, SRCIN1, GNB1, KIF3A, RIMS3, TSC1, RAB3A, STAU2, FXR2, DNAJC6, SLC2A4, PPP3CB, KIF5C, MDGA1, B4GALT1, BLOC1S5, NSG1, DMXL2, SYN2, CLTA, SCN3A, YWHAG, KCNC3, TMEM65, HCN4, LIN7C, PARK7, NRSN1, USP46, NTRK3, RAB11B, CACNB3, CBLN2, SMN2, CACNA1E, SLC8A3, PCDH17, SLC4A3, NFASC, PSMC5, SCAMP1, SHISA6, VPS18, CADPS, DOCK7, STXBP1, SLC6A17, HOMER1, LRRTM1, PRKCB, CALM1, BRSK2, LDLRAP1, PHF24, DRD2, KLC1, MAP4, ATL1, CRMP1, ATP2B1, PRKAR1B, DMPK, NETO1, CTTN, MPZ, OPRM1, RUFY3, CDC42, PRRT2, PICK1, RAB26, PPP1R9A, DNM1L, SVOP, TMEM163, LIN7B, ZNRF1, GRIN3A, GAP43, SEMA4C, SLC17A8, GJA1, CADM2, DBN1, TAMALIN, YWHAZ, SNCAIP, ITSN1, PLEKHG5, PCSK1, SLC12A5, FYN, ROGDI, DPYSL3, ACADM, NRXN1, MACO1, CACNB1, COPA, CALM3, GABRA3, GABBR1, MYCBP2, MAST1, PRKAA2, MYO9A, ZMPSTE24, CAV1, JMJD6, RAB35, CD200, WNT3A, PPFIA3, SYT13, ATP1A3, ALCAM, KCNJ9, SHISA9, ADARB1, BTBD9, TMEM25, PPFIA2, CPEB3, BRSK1, GLRA3, BASP1, ACAP3, LRP8, ANXA3, TMOD2, SLC8A2, PPP3CA, TOR1A, ANXA2, ABR, RPS6KA2, RAPGEF4, GRIN2A, CALM2, CACNB4, ARRB2, ERC2, SPON2, GRM3, EMB, GABRG3, ANXA9, ZNF804A, APBB2, NRG3, LGI1, PRNP, SYP, ABHD6, CACNA1C, GDI1, SV2A, GRIP1, SLITRK4, SLC38A2, NAPB
Column: Table1.XLSX-S_Table_8_Core-enriched_Genes-Supplementary_Table_8_Core-enriched_genes_in_the_neuronal_processes_GSEA_clusters_at_D37; Table1.XLSX-S_Table_8_Core-enriched_Genes-Unnamed_1

Genes (16): P2RX3, AMOT, ONECUT2, PAX6, TBP, KIF5A, EBF1, NHLH2, AKAP12, PAK3, DCX, SLC17A6, NES, SYAP1, RUNX1T1, LMX1B
Column: Table1.XLSX-S_Table_9_Primers-Supplementary_Table_9_qPCR_primer_sequences

Paper: PMC11101176 (part 3 of 3)
